Paper: PMC13587085
Gene lists read by software from the paper's tables and supplementary files (Rummagene). Names were converted to human gene symbols, whatever the organism studied; row order is not kept.

Column: v1.xml-Table_2-Target_gene
Genes (15): IL4, MUC2, IL6, IL18, SLC2A2, JAM2, CLDN1, IL2, TLR4, TNFSF15, NFKB1, CLDN2, IL10, TJP2, GAPDH
